Paper: PMC9297781
Gene lists read by software from the paper's tables and supplementary files (Rummagene). Names were converted to human gene symbols, whatever the organism studied; row order is not kept.

Column: MOL2-16-2719-s003.xlsx-LEMA-MRD_germline-filtered_vari-Patient_ID
Caption: were removed from downstream analysis. All variants except germline variants are reported in Table **S2**  Table S2. Variants derived from plasma and tumour tissue samples  Click here for additional data file
Genes (26): ADNP AHDC1 ARID1A ARID1B AUTS2 CACNG2 CERT1 CTCF CTNNB1 DEAF1 DPP6 EPB41L1 GATAD2B KAT6A MYT1L PACS1 POGZ PPP2R5D PURA SETBP1 SETD5 SMARCA4 SMARCB1 SOX11 ZBTB18 ZMYND11
